Gene lists read by software from the paper's tables and supplementary files (Rummagene). Names were converted to human gene symbols, whatever the organism studied; row order is not kept.

Genes (19): FAU, HTR1E, PSMD1, RPS13, RPS15, RPS16, RPS17, RPS18, RPS19, RPS20, RPS21, RPS23, RPS24, RPS25, RPS26, RPS27, RPS28, RPS29, RPS5
Column: 41598_2024_70851_MOESM1_ESM.docx-0-Spatial_samples

Paper: PMC11362304
